Paper: PMC6936093
Source: Rummagene, which extracts columns of genes from supplementary tables. Genes are given as human symbols even where the study used another organism, and not in the table's order.

Column: 13046_2019_1508_MOESM4_ESM.docx-1-Gene_Symbol
Caption: samples using the 2-ΔΔCt (Ct, cycle threshold). Primer sequences were provided in Additional file **4**  Additional file 4: Table S1. Tumor engraftment rates of HCC cells. Table S2. Significantly differential genes (fold change ≥2, p ≤ 0.05) between MSI2 shRNA groups and control groups in CD44v6+ cells Table S3. Primer sequences used to amplify specific target genes
Genes (18): NFKB2 SH2D1A FOSL1 HEYL LMO2 CTNNB1 STAT6 CCN4 LFNG CCNE1 HR MMP7 NCSTN HPRT1 HEY1 FOS CCND1 PPARG

Column: 13046_2019_1508_MOESM4_ESM.docx-2-Gene
Genes (10): HR PPARG MSI2 MMP7 NFKB2 STAT6 LFNG FOS SH2D1A CCN4
